Paper: PMC11889570
Source: Rummagene, which extracts columns of genes from supplementary tables. Genes are given as human symbols even where the study used another organism, and not in the table's order.

Column: main.nxml-Table_1-Sample_IDs
Genes (5): SP1, SP4, SP5, SP6, SP9
